Paper: PMC8441822
Source: Rummagene, which extracts columns of genes from supplementary tables. Genes are given as human symbols even where the study used another organism, and not in the table's order.

Column: ALL-77-298.nxml--Symbol
Caption: Conjunctival samples were collected from **1**  Significantly overexpressed antiviral genes in VKC compared with control (CTRL)ADARAP2A2APOBEC3AAPOBEC3CBRD4BST2CD74CNPCTR9EIF2AK2IFITM1IRF1IRF8IRF9IFI16IFIH1ISG15LGALS3BPMOV10MX2SAMHD1STAT2TNFAIP3TNFRSF10CTRIM5TRIM11TRIM14TRIM16LTRIM22TRIM25TRIM31TRIM33TRIM38TRIM41TRIM56TRIM58ZC3H12A
Genes (36): ADAR, AP2A2, APOBEC3A, APOBEC3C, BRD4, BST2, CD74, CNP, CTR9, EIF2AK2, IFI16, IFIH1, IFITM1, IRF1, IRF8, IRF9, ISG15, LGALS3BP, MOV10, MX2, SAMHD1, STAT2, TNFAIP3, TNFRSF10C, TRIM11, TRIM14, TRIM22, TRIM25, TRIM31, TRIM33, TRIM38, TRIM41, TRIM5, TRIM56, TRIM58, ZC3H12A
